Paper: PMC7733177
Gene lists read by software from the paper's tables and supplementary files (Rummagene). Names were converted to human gene symbols, whatever the organism studied; row order is not kept.

Column: jitc-2020-001591supp002.xlsx-Sheet_1-symbol
Genes (269): ABCB11 ABI3BP ACOT6 ACSM1 ADAD1 ADAM18 ADAM30 ADCY1 ADGRF5 ADGRL2 AFTPH AKR1C4 ALDH2 ANK3 ANKRD11 AP1M2 ARHGAP1 ARHGEF17 ASCC2 ATP13A3 ATP1A3 ATP7B ATP8B4 AUTS2 BCL11B BDKRB2 BHLHE22 BOC BORA BRAF BRMS1 BSN BSPRY BTBD8 BUD13 C12orf56 C8B C8orf34 CACNB3 CAPG CAPN6 CARMIL3 CCDC27 CCDC57 CD164 CD34 CD69 CDH12 CDH4 CEACAM18 CECR2 CFAP43 COL2A1 COL4A4 COL8A2 CORO7 CPA5 CYFIP2 DDX28 DHX16 DHX34 DIRAS2 DLL1 DMBT1 DNAAF1 DNAAF19 DNAH1 DNAH6 DNAH9 DNTT DOK3 DSC3 DYNC1I1 EGFLAM ELOA2 EMP1 ENPEP EP400 EPB41L1 ERCC2 ESR1 EXOC7 FAM131B FAM135B FAM180A FAT2 FAT4 FCRL1 FILIP1 FLG2 FMO1 FNDC3B FRAS1 FSIP2 GAGE2A GFPT2 GIMAP6 GLDN GNAZ GOLGB1 GRIA3 GSC HCFC2 HDAC9 HEATR5B HERC2 HERC4 HPX HRH1 HTR1E HTR2C IKZF2 IKZF3 IL22 ISM2 KALRN KAT7 KCNA7 KCNB2 KCNT2 KIF18B KIF5A KIFC3 KIT KLRF2 KRT1 KYNU LARP1B LETM2 LIG1 LOXHD1 LRRC38 LRTM1 LRTM2 LZTS2 MAN1C1 MAPRE3 MB21D2 MCF2 MCTP1 MEGF10 MEP1B MFSD2A MGAT4C MLKL MRPS15 MS4A14 MS4A2 MUC16 MUC6 MUC7 MYCBPAP MYH8 MYO10 MYO18B MYO7A MYO9B NAB1 NACC1 NEB NSD3 NTRK1 NUAK1 OR10G9 OR10T2 OR13G1 OR2AP1 OR2L2 OR2T11 OR2T8 OSMR OTOG OTUD3 OVCH1 PAM PANK1 PARD6B PCDHA1 PCDHA11 PCDHB6 PCDHGA1 PCDHGB1 PDHA2 PDIA4 PDZD2 PEAR1 PIEZO1 PLA1A PLBD1 PLEKHG1 PLIN2 PLXNA4 POTEH PRDM14 PRKAB2 PRSS12 PRUNE2 PSG6 PXYLP1 RASAL2 RASGRP3 RBM46 REPS1 RETNLB REV1 REV3L RPS6KA3 SALL3 SAMM50 SCAND3 SERINC5 SERPINA4 SFMBT2 SHANK1 SLC17A1 SLC1A2 SLC35G2 SLC39A14 SLC3A2 SLC45A2 SLFN12 SLITRK3 SNCAIP SPEF2 STAB2 STYX SYNE1 TAF1C TBL1Y TENM3 TFRC TGFB3 THAP6 THSD4 THSD7B TLR1 TMCC2 TMEM200A TMPRSS11E TMPRSS6 TNXB TOP3A TOX2 TRIM17 TRIM66 TRPM7 TSPOAP1 TTC6 TTN TUBB4A TXLNB UBASH3B UBN1 WDR49 WNK1 WNK2 ZBTB4 ZBTB41 ZCWPW2 ZFHX4 ZNF148 ZNF213 ZNF236 ZNF383 ZNF425 ZNF507 ZNF566 ZNF655 ZNF729

Column: jitc-2020-001591supp002.xlsx-Sheet1-symbol
Genes (219): ABCB11 ABI3BP ACOT6 ADAD1 ADAM18 ADAM30 ADCY1 ADGRF5 ADGRL2 AKR1C4 ALDH2 ANK3 ANKRD11 AP1M2 ARHGAP1 ARHGEF17 ATP13A3 ATP1A3 ATP7B ATP8B4 AUTS2 BCL11B BDKRB2 BHLHE22 BORA BRAF BSN BSPRY BTBD8 BUD13 C8B C8orf34 CAPG CAPN6 CARMIL3 CCDC27 CCDC57 CD164 CD69 CDH12 CDH4 CEACAM18 CECR2 CFAP43 COL2A1 COL4A4 COL8A2 CORO7 CPA5 DDX28 DHX34 DIRAS2 DMBT1 DNAAF1 DNAAF19 DNAH1 DNAH6 DNAH9 DNTT DOK3 ELOA2 EMP1 ENPEP EP400 EPB41L1 ERCC2 ESR1 EXOC7 FAM131B FAM135B FAM180A FAT2 FCRL1 FILIP1 FLG2 FMO1 FNDC3B FSIP2 GFPT2 GIMAP6 GLDN GNAZ GOLGB1 GSC HCFC2 HEATR5B HERC2 HERC4 HRH1 HTR1E HTR2C IKZF2 IKZF3 IL22 ISM2 KAT7 KCNA7 KCNB2 KCNT2 KIF5A KIFC3 KIT KLRF2 KRT1 KYNU LARP1B LOXHD1 LRRC38 LRTM1 LRTM2 LZTS2 MB21D2 MCF2 MCTP1 MEGF10 MEP1B MGAT4C MLKL MRPS15 MS4A14 MS4A2 MUC16 MUC7 MYCBPAP MYH8 MYO10 MYO18B MYO7A MYO9B NACC1 NEB NTRK1 NUAK1 OR10T2 OR13G1 OR2AP1 OR2L2 OR2T11 OSMR OTOG OTUD3 OVCH1 PANK1 PARD6B PCDHA1 PCDHA11 PCDHB6 PCDHGA1 PCDHGB1 PDHA2 PDIA4 PEAR1 PIEZO1 PLA1A PLBD1 PLEKHG1 PRKAB2 PRSS12 PRUNE2 PXYLP1 RASAL2 RASGRP3 RBM46 REPS1 RETNLB REV1 REV3L SALL3 SAMM50 SCAND3 SERINC5 SERPINA4 SFMBT2 SHANK1 SLC17A1 SLC1A2 SLC35G2 SLC39A14 SLC45A2 SLFN12 SLITRK3 SNCAIP SPEF2 STAB2 SYNE1 TAF1C TENM3 TFRC TGFB3 THSD4 THSD7B TMCC2 TMEM200A TMPRSS11E TMPRSS6 TNXB TOP3A TOX2 TRIM17 TSPOAP1 TTC6 TTN TUBB4A TXLNB UBASH3B UBN1 WDR49 WNK1 WNK2 ZBTB4 ZBTB41 ZCWPW2 ZFHX4 ZNF148 ZNF236 ZNF425 ZNF507 ZNF566 ZNF729
